Paper: PMC13546517
Source: Rummagene, which extracts columns of genes from supplementary tables. Genes are given as human symbols even where the study used another organism, and not in the table's order.

Column: v1.xml-Table_1-Gene
Genes (12): CREBBP, KEAP1, KMT2D, NOTCH1, NOTCH2, NOTCH3, PIK3CA, PTEN, RB1, SMARCA4, TET2, TP53

Column: v1.xml-Table_2-Key_Gene_s
Genes (8): FHIT, MYC, MYCL, MYCN, RB1, ROBO1, SOX2, TP53

Column: v1.xml-Table_3-3_Fusion_Partner
Genes (15): AKT3, BCL2L1, C1QTNF12, CCNB1IP1, CHD7, CLVS1, COL9A2, EYA1, HM13, LY6H, MYCL, MYH7, SLC7A7, SMAP2, UBE2J2
